Gene lists read by software from the paper's tables and supplementary files (Rummagene). Names were converted to human gene symbols, whatever the organism studied; row order is not kept.

Genes (5): RAB2A ADM CCL3 ROCK1 GPRASP1
Column: jhk-40-103.nxml--Time
Caption: investigated blood variables, hormone levels and gene expressions at different phases are presented in **Table 1**  Relationships between epinephrine concentration and selected genes at rest (Ts), at maximal exercise intensity (Te), and during 15 min of recovery (Tr)xTsRAB2AGPRASP1TeCCL3ADMTrROCK1

Paper: PMC4096097
